Paper: PMC3533125
Gene lists read by software from the paper's tables and supplementary files (Rummagene). Names were converted to human gene symbols, whatever the organism studied; row order is not kept.

Column: v1.xml-TABLE_3-Transcription_factor
Genes (5): HNF4A, PPARA, USF1, NR1H3, FOXO1
